Paper: PMC5847564
Gene lists read by software from the paper's tables and supplementary files (Rummagene). Names were converted to human gene symbols, whatever the organism studied; row order is not kept.

Column: 41398_2018_113_MOESM1_ESM.docx-2-Gene
Caption: From our collection of 65 multiplex BD families22, we selected **1**  Supplementary Material
Genes (8): CYP2C9 CYSRT1 DLEC1 DPYSL4 DUS1L MLST8 RABL6 TMEM244

Column: 41398_2018_113_MOESM1_ESM.docx-4-Gene
Caption: From our collection of 65 multiplex BD families22, we selected **1**  Supplementary Material
Genes (9): ASAH2 ATMIN CSF3R CYP4Z1 EMILIN1 KIAA1217 PCDH15 PLEKHH1 WRAP73

Column: 41398_2018_113_MOESM1_ESM.docx-5-Gene
Caption: From our collection of 65 multiplex BD families22, we selected **1**  Supplementary Material
Genes (24): ACTL7A ARID4A ATR BTBD8 CANT1 DHX29 EEPD1 ELAPOR1 FKTN GUSB IGSF10 KRTAP4-4 MECOM MSR1 MTCL2 PAX7 PDPN SETX SLC5A10 SORBS2 TAS2R39 TNC TRAPPC6A ZNF469

Column: 41398_2018_113_MOESM1_ESM.docx-6-Gene
Caption: From our collection of 65 multiplex BD families22, we selected **1**  Supplementary Material
Genes (9): C12orf43 HYDIN NEB NMUR1 SLC33A1 XDH ZBBX ZNF43 ZNF91

Column: 41398_2018_113_MOESM1_ESM.docx-8-Gene
Caption: From our collection of 65 multiplex BD families22, we selected **1**  Supplementary Material
Genes (13): ASB3 BBOF1 CEP295 CEP72 CIMAP1D ERCC6 FANCL GRB7 KRT20 KYAT3 PSME4 SLC44A2 TMC2

Column: 41398_2018_113_MOESM1_ESM.docx-10-Gene
Caption: From our collection of 65 multiplex BD families22, we selected **1**  Supplementary Material
Genes (17): ADGRD2 CNTROB CYP4F2 HOXB13 KCNMA1 OTOA PCDHGA8 PTGIS SLC26A6 SORL1 SPMIP8 STXBP2 TET1 YAP1 ZFR2 ZNF655 ZNF671

Column: 41398_2018_113_MOESM1_ESM.docx-11-Gene
Caption: From our collection of 65 multiplex BD families22, we selected **1**  Supplementary Material
Genes (16): ANK1 ATG14 ATPSCKMT BPIFB2 CTNNA3 FRMPD1 GRK6 MUC5B PYGB RBL1 RBM48 RIMOC1 SOAT2 TEDC1 TRIM5 ZNF585B

Column: 41398_2018_113_MOESM1_ESM.docx-12-Gene
Caption: From our collection of 65 multiplex BD families22, we selected **1**  Supplementary Material
Genes (14): ANKRD40 CCHCR1 HIVEP1 IRS4 ITGB1 NCKAP1L NELFE NOL6 OR3A1 PCDH15 PRRC2A PRUNE2 RYR1 SYT5
